Paper: PMC11045713
Source: Rummagene, which extracts columns of genes from supplementary tables. Genes are given as human symbols even where the study used another organism, and not in the table's order.

Column: 12672_2024_992_MOESM1_ESM.xlsx-Sheet1-Supplementary_table_1_Endotherlial_cell_marker_downlaoded_from_Tumor_Immunotherapy_Gene_Expression_Resource
Genes (639): ACKR3, MGST2, PCBD1, RNASE1, NAMPT, CPXM2, ZC3HAV1, PIM3, NRP2, PHACTR2, FCGRT, NEDD9, CAPS, ANKRD28, TMSB10, CRIP2, KLF2, HLA-E, SNX3, TNFRSF1A, CCDC3, IER3, TCF4, CLEC2B, SLC2A3, LAPTM4B, FLT1, SAT1, ACTN4, VWA1, ITGA5, NFIA, CSNK1A1, COX7A1, RPSA, TUBB6, FBLN1, DDX17, SELE, BAG3, KRT17, PKM, ARRDC3, ITGB1, S100A14, HSPG2, TNFSF10, RAMP3, CCL2, STC1, EIF4G2, ENTPD1, POLR2L, EHD4, DUSP23, MYL12A, FERMT2, CMIP, AP2S1, TFPI, RPS19, ARL2, VCAM1, CD99, PIK3C2A, TOMM5, DUSP6, PEA15, CTHRC1, GIMAP4, CRABP2, PLEKHG1, KRT8, SDC4, HIPK3, IGFBP4, CNN3, GATA3, TCEAL9, RASIP1, WFDC2, CCL5, C1orf54, UGCG, CTNNB1, IL33, NCOR2, IFI27, KLF5, MSN, CAV1, DUSP2, GMFG, SPARCL1, HLA-DRA, CYYR1, ZNF385D, KLF4, PTPRG, SERPINH1, ADGRL4, PITPNC1, FAM3B, MYL6, CAVIN2, HMGN2, CEBPD, NFKBIZ, GPRC5A, SOD2, ID3, HLA-DRB1, FAM162A, IL6ST, RHOC, FKBP1A, PTTG1IP, YWHAE, UACA, HCST, GPX2, TIMP1, PCDH17, NOSTRIN, UCP2, ARGLU1, AVPI1, AREG, HLA-DQA1, TSTD1, GABARAPL2, LSP1, SPAG9, SOX18, ITM2A, POLE4, FLOT1, NNMT, HSPA5, CD93, MEF2C, FSTL1, ERG, ENY2, PRMT1, APP, PHLDA2, NFIB, BRD2, ATP1B3, COL18A1, CALR, GRAMD1A, STING1, SERPINA3, DAD1, MYADM, RND1, TSPAN7, HIF1A, RAPGEF5, NRP1, TJP1, NUCB1, NOP10, TSHZ2, CCDC85B, AQP1, MTUS1, AP1S2, CD3D, VWF, PPFIBP1, QKI, CALCRL, TSPAN4, OAZ2, ESAM, MYCT1, SPINT2, CD200, TPI1, FXYD3, SYNPO, PLK2, CFI, CCNL1, MT-ND4L, PLSCR1, HSP90B1, RHOA, A2M, APLP2, S100A9, SPRY1, LAPTM4A, CSRP2, ADAM15, ACTG1, KANK3, ITPRID2, IFITM2, SERF2, EMP1, PTPRC, H2AJ, HSPA1A, GNAS, CLDN7, TOB1, SPINK1, CYBA, TPM4, ADM5, SELP, SOCS2, CST3, TAMALIN, NOTCH4, LMCD1, NFKBIA, AGR2, RAC1, EFNB2, PDLIM1, SOX7, NDRG1, TGIF1, GIMAP7, TGM2, PECAM1, ICAM1, CALM1, PTPN12, CANX, PNP, PRSS23, PPP3CA, SYT8, TMEM88, GSTP1, RAB13, CLU, EFNA1, FOSB, CCN2, ASAP1, GADD45B, COL4A2, GUK1, RRBP1, WSB1, PTMS, LRRC32, MGST1, HSPH1, HMGA1, CLDN5, ELOC, TNFAIP1, DSTN, SHC1, ATOX1, CXCL8, HAPLN3, PLVAP, LGALS3BP, CDC42EP3, PABPC1, ECSCR, ARHGAP29, CLIC4, BMPR2, UPK3BL1, IRS2, CLIC1, MRPL33, SEC62, BCAM, IFITM1, JAK1, JUND, TMEM204, PEBP1, ADIRF, MEOX1, LY6D, YPEL2, ADCY4, DPYSL2, ACVRL1, RPL14, NAA38, LUZP1, RAB25, LMNA, VAMP5, PMAIP1, NHERF2, CTSD, DDX5, ARHGEF12, KRT7, ACKR1, PARVB, ITM2C, CFL1, MMRN2, PICALM, ADGRF5, S100A11, CD74, LEPROT, CD59, PLXND1, CD44, RAI14, S100A16, MGP, MARCKSL1, CFLAR, ID4, ATP1A1, CD24, ENG, ACTN1, SDCBP, ATF4, RAP2B, RND3, HLA-B, KRT19, KLF7, SERINC2, LAMC1, ATP1B1, CLIC2, IL3RA, CSTB, TNFRSF6B, SOCS3, CCND1, GIMAP5, MBNL1, FTL, HNRNPA3, UBE2J1, RAMP2, DLC1, CORO1A, SPARC, MCAM, DNAJB4, DIPK2B, DEPP1, FXYD5, ETS2, STAT3, COX6B1, CALD1, C19orf33, DNAJA1, ABL2, CARHSP1, IPO11, RFLNB, S100A2, NPDC1, TNFRSF10D, TPM3, IGFBP3, EPAS1, KTN1, ENPP2, SERPINE1, EVA1C, ZEB1, EIF4B, HLA-C, GJA1, HLA-DQB1, CD69, CLDN4, AHNAK, EMCN, SH3GLB1, RGCC, SAV1, CAPG, CKB, WWTR1, LDLR, RELL1, ATP5MC3, RALB, CCL14, NECTIN2, ARID5A, GDF15, CYB5R3, TAGLN2, PMP22, UQCR10, RNASET2, PODXL, KMT2E, CXADR, RNF145, CXCL2, HEG1, OAZ1, CLEC14A, RCAN1, SERPING1, BRI3, GSN, APOLD1, NES, PLPP3, CDH13, COL4A1, TGFBR2, STOM, JMJD1C, PALMD, SYNE2, MAP4K4, MGST3, RAB11A, UQCRH, SLC2A1, TMEM255B, IRF1, SRP14, LDB2, KDR, PXDN, SLC25A37, S100P, TACSTD2, MMRN1, UPP1, CSF3, YWHAH, GRB10, S100A10, ESM1, CHCHD10, ELK3, TM4SF18, LYPD3, ARPC5L, RPL23A, HNRNPU, SLCO2A1, CTNNA1, CDH5, ARPC1B, B2M, LDHB, ITM2B, FTH1, SEMA3F, CEBPB, PLP2, CAV2, CRIM1, IGFBP7, NPC2, SWAP70, OLFM1, JAM2, UTRN, IL6, RHOB, MCTP1, G3BP1, ANXA2, LAMA4, CD320, POMP, RNASEK, FAM241A, IFITM3, CD151, RBP7, SFN, EZR, ADAMTS4, MIDN, MAP3K11, PERP, MALL, JPT1, ELF3, ICAM2, CDKN1A, VAMP8, TNFAIP3, FAM43A, LPAR6, FOSL2, COL15A1, FKBP9, MGLL, SH3BP5, PDLIM5, PLS3, ETS1, COX17, RGS3, CDC37, ARL4A, HLA-DPB1, SERBP1, PTPRB, MRTFB, SELENOM, ROBO4, FOXQ1, LMO2, LIFR, SEC14L1, FIS1, CAVIN1, NCOA7, TCN2, CCDC50, GNAI2, CEMIP2, HYAL2, JUNB, FABP5, HLA-DMA, PALM2AKAP2, CD81, TIE1, CAVIN3, CFAP20, SEMA6B, SERPINB6, SGK1, ANXA5, MLEC, TCIM, SDC1, GNG11, RALGAPA2, MACF1, FSCN1, IFI6, SLC25A6, GASK1B, PPDPF, LIMS2, HMGB1, HTRA1, AQP3, SLPI, RDX, S100A4, ZFP36, ZBTB20, HLA-A, CD52, ACTB, GNG5, CD63, CCN1, CD34, CAMK2N1, TM4SF1, SFPQ, YBX3, SMAD1, IVNS1ABP, MAP1LC3B, SVIL, HBEGF, LY96, C2CD4B, EGR1, PKIG, KRT13, SERTAD1, TIMP3, RHOJ, PIK3R3, HNRNPA2B1, CNKSR3, ADAMTS1, GPR15LG, RSRP1, HPGD, CYTL1, ITGA6, SMIM22, APLNR, AKR1C2, MT2A, SPTBN1, TSC22D1, TRA2B, RGS1, PKP4, VIM, PRCP, ANGPT2, DOCK9, ECE1, PSCA, NRN1, THBD, DLL4, S100A13, LAP3, HLA-DPA1, SOX17, GARRE1, DDX21, CD37, IFI16, FAM167B, KRT18, EGFL7, DHRS2, SELENOW, INSIG1, BACE2, EID1, S1PR1, THSD7A, INSR, GNG10, MYH9, KCTD12, DDX3X, ADAMTS9, PTMA

Column: 12672_2024_992_MOESM2_ESM.xlsx-Sheet1-Supplementary_table_2_Endotherlial-related_genes_based_on_XCELL_and_TCGA_data
Genes (681): CD200, RNF122, NPDC1, MEOX1, PRICKLE3, CSTF2, GMFG, KANK3, TSPAN11, ZNF521, PDK4, FLI1, ITGA1, SH2D3C, AP1S2, MYCT1, NCAPD2, ARHGEF5, CHST1, LINGO1, PTPRG, CNN1, U2SURP, FGF2, ITGA9, UBA6, DDR2, PID1, BRI3BP, CPNE5, BOC, ANKEF1, PTPRF, SACK1H, CD248, FBXO45, ATAD2, SLC2A3, CSRNP1, CKAP2, WIPF1, WRNIP1, MCM4, OGN, CLEC14A, AQP1, COL6A2, CLEC11A, TPM2, LAMA2, ELMO3, PLXND1, FAM43A, MRC1, COL8A1, PRKG1, MYO19, PTGER2, NEK2, CCL2, VASN, P2RY8, CYYR1, SDC2, DIPK2B, TAMALIN, ACOX2, ARHGEF15, VWF, ITGA7, PRELP, RGL1, PLEKHO1, TM4SF18, KDR, ITGA5, CSF3, FYN, TIE1, STARD8, COL4A2, TNS1, SOX17, ECM2, CCN1, PTP4A3, SELENOI, ESAM, GSTO2, ARHGEF17, TICRR, NFATC4, MFAP4, NID2, TCF4, DDR1, LSM14B, ACE, GADD45B, SEC14L1, CD34, ELMO1, RHOB, ADCY5, LRRN4CL, CDH11, MARVELD2, ACTA2, RND1, LOXL2, PRRG4, MAP1B, GPIHBP1, SMIM3, SERPINF1, NFATC2, ADAMTS10, PTPN3, VAMP5, DCN, CD79B, CD209, RFTN1, RIPK4, WFDC1, CAVIN1, CHRDL2, FGFR1, PLXDC1, PLN, PLA1A, GPD2, TMEM209, ACVRL1, TNFRSF4, PCDH12, RASL12, HAS1, DUSP1, HSPG2, COX7A1, FRZB, FHIP1A, DKK3, CTSG, PKIG, SASS6, TSPAN4, CCDC69, FOXS1, SCARF2, FAM162B, PHF6, GRHL2, TMEM273, SYNPO, STX6, VSTM4, KCNMB1, SEMA3G, MSRB3, DLC1, DIRAS3, ZBTB33, RSPO3, PDGFRA, CPOX, TOP2A, GGT5, SPON1, CHN1, STARD13, JUP, NOS3, MYH11, DOCK11, BGN, IGFBP4, IGFBP7, NFATC1, PTPRB, CNTNAP1, HEYL, MRGPRF, LNX2, PKP3, MYLK, MAP1A, MSX1, CCN2, CSGALNACT1, FLT1, GALNT15, TNFSF12, GALNT3, CD1D, VCAM1, DENND2A, JAML, LAMB2, TTF2, RFLNB, S1PR1, FBXL7, INHBB, PIP4K2C, FAM199X, FAM167B, TCF20, ANGPT2, ARHGAP24, HTRA1, EFEMP2, CCNF, BORA, BTBD19, ABI3BP, PTGDS, SELE, KLF5, HYAL2, CHRD, FAM110D, GRK5, ADGRF5, TCF21, PCOLCE, ADH1B, POPDC2, HSD11B1, MTX2, HSPB6, ELN, DCLK2, ZNF423, NEXN, BRCC3, OLFML3, CASP2, GPR4, PECAM1, CCL19, PER1, VASH1, C1orf162, HEPH, SOBP, RBP7, GAS7, ENPEP, ANXA6, CSF2RB, ADGRL4, BCL6B, ADGRA2, SLCO2A1, FMNL3, RASD1, KDF1, IFFO1, PALB2, CREM, RAI2, NR2F1, PDGFRB, GSS, BDKRB1, RAMP1, SYNPO2, LRRC32, COL6A1, CYTL1, OLFML2B, ARID5A, PHLDB1, PDGFD, TGFB3, TGFB1I1, FLT4, BAIAP2L1, SYDE1, ADAMTS1, SSC5D, CSE1L, GUCY1B1, SCARA5, CACNA1H, SPRY1, TBXA2R, ABI3, PDE1B, DCHS1, RAMP3, ENPP2, TTC22, GASK1B, ADAM33, SOX18, ARL6IP6, CPED1, NRP2, SHANK3, GIMAP6, KDM3A, GSN, SPRY4, CELF2, PALD1, GIMAP1, RASA3, PSMD10, DYSF, CDH5, CYGB, ZNF623, MRC2, GTF2H3, PGAM5, PRR16, SLC2A1, CALD1, ANGPTL2, UNG, ACTG2, TIMELESS, PRKCI, GIMAP4, MAPK11, IL3RA, RBPMS2, GJA5, C11orf96, TEK, GPC6, FILIP1L, OLFM1, ZEB1, SPARC, LRRC1, PROS1, GNG2, NGF, COL14A1, GIMAP8, ICAM2, ADAMTSL2, ADNP, NLRP3, HBB, KCNE4, LDB2, PKDCC, COL6A3, CNRIP1, SEMA4B, MGME1, PKN2, CXCL12, RFWD3, ACKR1, SH3RF3, RHOJ, RGS2, SOD3, UACA, ACTL6A, S1PR3, CEP85, NCOA6, SYT11, IL6ST, NUP205, FSTL1, CALCRL, PGM5, TSHZ3, ZNF687, EMP3, NNMT, GATA6, NOTCH4, JAM2, SLC38A1, ITPR3, FHL1, ITIH5, CAVIN2, DAAM2, HOOK1, COL5A3, TNFRSF1B, PLEKHO2, EVA1B, RAMP2, IRAG1, NHSL3, IFITM2, ROBO4, CERKL, RPS6KA2, POT1, INMT, NHERF2, SLIT3, ATP8B2, KCNJ2, RHNO1, EGFLAM, NR4A3, CXCR4, PAMR1, TPSAB1, PPP1R16B, COL15A1, TNFAIP6, MAPRE2, NRP1, FBN1, AOC3, NHERF1, FGF7, DACT3, LAMC3, STC1, JAM3, FZD6, JCAD, LYL1, HIGD1B, INCENP, TTPAL, PI15, PCDH18, TWIST1, SPTBN2, LMO2, LPL, MAP7, CNKSR1, SNAI1, ECSCR, RCSD1, EGFL7, PODN, C2CD4B, RGS5, PDGFB, PRICKLE2, TNXB, DIXDC1, RAB10, PLA2G5, ITM2A, ADRA2A, ALPK3, SEMA6B, HSPA12B, NES, F2R, LMOD1, PNPO, CPXM2, LHFPL6, EDNRA, COX4I2, PLAC9, SCN1B, OLFML1, TAGLN, PODXL, LGI2, ANGPTL1, NR4A1, ESRP1, KANK2, NPTX2, EMCN, CLEC3B, MPEG1, TSPAN18, GRTP1, MMP19, LIF, MMRN2, FMOD, PRKCZ, TM9SF4, CD300E, THBS1, GJA4, ADAMTS4, SAMD4A, STAB1, KIRREL1, PXDN, FZD4, TNK1, C5AR1, KLF9, ALPL, HLX, C1QTNF1, C7, CHRDL1, GYPC, FLNC, NDC1, BATF3, CRISPLD2, ITPRIP, CENPQ, GLT8D2, PLVAP, LYVE1, FGD5, CLEC4E, NPR1, HAND2, A2M, DSG2, CXCL2, IRF6, C1orf54, MCAM, GIMAP7, YEATS2, LILRB5, PCDH17, FOLR2, TMEM88, ENTPD1, DKC1, RECK, TIMP1, P4HA3, ATP10A, CD93, PERP, TSC22D3, FAM20C, APOLD1, TRPV2, CLDN5, BMP6, THY1, CLIP3, CAVIN3, LMCD1, F2RL3, RCAN2, RARRES2, RBL1, CLDN12, DLL4, SHROOM4, ADAMTS9, FAM107A, TWIST2, PREX1, RBMS3, SH2B3, LGI4, FPR1, SMOC2, LAMA4, CCL23, TPSB2, VIM, HSPB7, NAALADL1, AGT, CD63, SPARCL1, EPHA3, GPSM2, TGFBR2, EBF1, PMP22, CCDC3, MYADM, GNG11, TRMT2B, PPP1R14A, LIMS2, EDNRB, SMTN, PDLIM3, TNS2, KLF2, MFNG, TCEAL7, SMG1, F13A1, F10, ITGA8, PTX3, CDC42BPG, WWTR1, FERMT2, CH25H, PLPP7, HIC1, SGCA, BDKRB2, MYL9, HBA2, PI16, PRSS23, LIX1L, ARHGEF35, COL18A1, EMILIN1, SLIT2, HEG1, MT1A, ARAP2, GPR183, MGP, NID1, ERG, JUND, GPX3, MTMR1, FOXF1, IL6, SRGN, CSPG4, TMEM204, FXYD6, KCNJ8, RCN3, ARHGAP15, ARHGAP31, PATJ, NRROS, OAF, FCN1, MEF2C, TPD52, SCARF1, EGR3, CFL2, MEDAG, CLEC1A, PDE2A, CHMP4C, CRYAB, LILRA5, DPYSL2, CPXM1, MOXD1, RASIP1, FBLN5, P2RX1, APLNR, CELSR2, LEF1, TRIM29, PLPP3, CLEC10A, MFGE8, RASGRP2, ZEB2, TMEM119, CSDC2, UPF3B, PDE4B, COL4A1, GABRD, CPA3, CCDC80, ZCCHC24, GEM, GNG7, ENG, SELP, REM1, RGCC, LZTS1, LY96, RCAN1
